Source: Rummagene, which extracts columns of genes from supplementary tables. Genes are given as human symbols even where the study used another organism, and not in the table's order.

Genes (33): ZFP36L1 NEURL4 LIMCH1 RSU1 SLC2A4 ZBTB4 ACAP1 DUSP6 AUTS2 JMJD1C MAP3K7CL REEP3 RBM23 PHOX2B FBXL17 TET2 ALPL CUBN RAP1GAP ACIN1 MRPS31 LOXL4 ABCC2 DVL2 R3HCC1L DLG4 RASSF6 CHRNB1 KIF18A ELF1 ODAD2 CTDNEP1 FOXO1
Column: 42003_2022_3448_MOESM16_ESM.xlsx-SD13_Functional_annotation-Unnamed_13; 42003_2022_3448_MOESM16_ESM.xlsx-SD13_Functional_annotation-Unnamed_15
Caption: Supplementary Data 13

Genes (8): SFRP5 CCT8 ATP12A SLC2A2 RSU1 HEMK2 TET2 TNIK
Column: 42003_2022_3448_MOESM17_ESM.xlsx-SD14_NEPTUNE-Unnamed_15
Caption: Supplementary Data 14

Genes (290): ACIN1 STUM PTER LDLRAD2 HEMK2 BCL2L2 MRPS31 MTRF1 GPS2 EIF4G3 CHUK MSC NKX2-3 BIRC6 HBP1 CTDNEP1 AFM EYA1 PHF23 GALNT4 C1QTNF9 CWF19L1 PABPN1 PF4V1 GOLGA7B TP53 P4HA3 KANK4 NBPF3 BNIP3L ARL4C CELA3B ATXN7L1 JMJD1C ASGR1 RSU1 PATJ EIF5A DLG4 AUTS2 ITPKB SPAST DPYSL2 MAP3K7CL BEND4 CCDC71L SERTAD2 CDC42 CNNM1 RTP2 TRDMT1 LTN1 RNASEK HSPG2 CMTM5 ALPL PARP4 POC1B-GALNT4 COG5 CDC42BPA PYROXD2 TEKT1 BCL6B PI4K2A NRBF2 R3HCC1L MYH6 ZBTB4 RBM23 SLC2A4 DCAF4L1 KCTD11 TTC27 ARHGEF38 RAP1GAP SLC1A4 ABCC2 REM2 ZAR1L PPBP SH3BP4 LIPT2 KCNE3 N4BP2L1 ACADVL ENTPD7 FRY SLC22A17 KBTBD6 OR2AT4 EGR2 SOX15 SST SLC2A2 DAD1 FGF11 GALNT16 ALB SYPL1 TNFSF12 C2CD3 KIF18A CCT8 GABARAP CELA3A CLDN7 BACH1 COX15 NEURL4 USP1 SLC25A28 PRKAR2B AVPI1 TRPA1 RAD51B EXD2 TMEM33 CLEC10A MPDU1 SLC30A9 HOMEZ WRAP53 CEP68 XRRA1 POC1B OXA1L CXCL1 NAMPT ST8SIA6 NLRC4 NLGN2 MRPL52 HAUS4 BACC1 SLC16A13 DNAH2 EFNA5 RNF212B SLC35G6 CUBN SPATA13 CEBPE PTCHD3 RPL22L1 EBF2 BDNF ELP5 LRP10 WBP4 LTBP1 TNIK SLC30A6 SPCS2 LIMCH1 PHOX2B RNF17 YBX2 FBXL17 PSMB5 SLCO2B1 ZFYVE27 DUSP6 PSEN2 CPN1 FBXO39 USP16 SPEM2 ANKRD17 IL25 ABHD4 LGALSL ASGR2 EFS FER ADO PRMT5 ACAP1 NEU3 TMEM102 GOT1 MMP14 PSMB11 CUTC ATP1B2 CXCL8 HPS1 PKD2L1 AFP EIF4A1 SFRP5 USP48 TNFSF13 PPA2 CXCL5 ATP12A ELF1 PLSCR3 SLC7A14 MPP7 BCL6 BRCA2 PPME1 RWDD2B CPAP SLC7A7 EFNB3 CDH24 METTL15 KBTBD7 GRIK1 ALOX12 COQ8A PLD1 SCD ZNF365 ODAD2 BCL2L2-PABPN1 TNK1 CXCL6 PABPC3 SLC7A8 PARP1 FOXO1 L1TD1 REEP3 PNMA2 POLR2A RAB18 ATG4C SLC25A15 AMER2 MKX CHRNB1 C14orf93 TNFSF12-TNFSF13 GALNT17 LPP CLDN11 TMEM95 BLOC1S2 ZFP36L1 MEMO1 VIM SAT2 EIF5A2 PF4 RASSF6 ATP2B1 FXR2 DNMBP AFTPH MARVELD1 ACTN1 RXFP2 RNF169 PPP1R3E CDHR3 CXCL3 C14orf119 C1QL3 UCHL1 CHRDL2 SPEM1 DVL2 ANGPTL3 HPSE2 SLC16A11 LOXL4 AJUBA DOCK7 ECE1 TMEM256 CD68 FAT4 PIK3CG DCAF5 ACTR2 APBB2 SENP3 YIPF4 PGM2L1 ERLIN1 RAB1A POLD3 CRTAC1 SHBG TET2 PPP2R2A NAA16 DPY30
Column: 42003_2022_3448_MOESM14_ESM.xlsx-SD11_GPS_novel-Unnamed_4
Caption: prioritize the genes underneath the 32 novel eGFR loci (34 independent signals, Supplementary Data **11**)  Supplementary Data 11

Genes (44): ATP12A MTHFR SLC25A15 SLC2A2 KCNK5 ODAD2 EIF5A2 SLC2A4 ALPL SH3BP4 ABCC2 POLD3 TET2 CUBN FBXL17 CCDC91 AUTS2 NAMPT NRBF2 SERTAD2 REM2 ABHD3 PSEN2 LOXL4 BACH1 EBF2 DOCK7 PIM1 FAT4 DUSP6 LIMCH1 RASSF6 FABP3 BCL6 MSC BIRC6 ZFP36L1 PIK3CG JAG1 PDE9A TNIK KIF18A TP63 TTC27
Column: 42003_2022_3448_MOESM8_ESM.xlsx-SD5_Joint_Stratified-Unnamed_4
Caption: In the discovery (stage 1; nDM = 109,993, nnoDM = 1,070,999), we identified 2**5**  Supplementary Data 5

Genes (28): SLC34A1 GATM PIP5K1B SNX17 MAFF TPPP NFATC1 PCK1 MAP3K11 CERS2 NRG4 SH3BP4 PRKAG2 LOXL4 SHROOM3 BCAS3 CPS1 SLC22A2 UNCX LARP4B GAB2 FGF5 PDILT HMGN4 WDR72 NRIP1 STC1 DCDC1
Column: 42003_2022_3448_MOESM13_ESM.xlsx-SD10_DM_eGFR_loci-Unnamed_3
Caption: Methods: we observed 29 genome-wide significant eGFR loci in DM (PDM < 5 × **10**)  Supplementary Data 10

Genes (459): SOX6 TNP1 MIPOL1 TUB HINT1 APH1B DNAH12 LARP1B ZBTB16 GSDMB GCKR PUF60 HGFAC SLC4A11 QSER1 MTX2 RPS18 LAMA5 COL18A1 SLC9A4 DAB2 APOL3 MINK1 DCUN1D4 COL4A2 MYPN ATF1 BMP4 PPARGC1A WNT7A RGS14 CRIP3 HNF4A MAMSTR RREB1 KLF5 ZBTB38 C19orf73 DPF3 USP38 PITPNC1 TRIB1 GSTA2 MXI1 NPLOC4 PPDPF TRHR QSOX2 SLC34A1 KCNG4 RAPSN SH2B3 MACROD2 SCAF8 MYO10 NDC1 RNF43 KLHDC7A SYN2 BRD3 TRMT61A EEF1AKMT2 EML6 SIM1 ERBB4 DPAGT1 CHD9 SUPT3H NRG4 MAPRE2 ZNF641 SETBP1 NQO1 SALL1 SPDEF PHTF2 PRRC2C RAI14 EPAS1 ASXL2 PRKCZ BTBD7 BCAR3 A1CF TRIP12 TFAP2B CACNA1S XYLB DNAJC16 STC1 ZC3HC1 OBSCN ACOT6 FGFRL1 POU2AF1 CD34 UBE2H RCOR3 WDR72 TANC1 SLC22A2 UNC5C TRUB1 PIP5K1B USP10 SLC17A3 PDILT BANP FIP1L1 SLC22A1 INTU TFCP2L1 PFKFB2 INO80 ABO SUMF2 SLC25A29 HSPA4 SLC7A6 BTAF1 EPB41L5 PDLIM5 NOS3 SLC6A19 STAT3 UBASH3B OPRL1 UGT8 HNF1A FOXD2 ABCC10 MRTFA ABLIM3 TPPP CLDN23 TBX6 GAB2 PLEC RBPMS PDE1A FSD2 MBNL1 AGAP3 EPB41L3 CNKSR3 TCF21 PSD VCL TNRC6B SMAD7 SLC30A5 ZFAT CBLB CA2 USP25 CASZ1 CHMP1A CXCR4 ZNF607 DNAJC8 SPEG RIN3 RBM47 PTPN3 PRR11 TET1 FGF5 FOXO3 BMP5 VIL1 OR4C16 DNAH3 GRIFIN STON2 RERG NDRG1 CYP1A1 LEMD2 ZNF468 GRHL2 ARMC9 PRRX1 DGCR2 PHLDA2 CREB1 MGMT KRTCAP2 CPS1 ZGPAT SHLD2 SP2 CERS2 FUBP3 IFT38 PLEKHA7 FAIM2 MAP3K14 MED13L PCED1A PLEKHA1 PLPP3 DENND4A DCDC1 CFAP57 KIF26B CAVIN4 NINJ1 SLC7A2 PKD1 MAU2 BCAS3 EYA4 HOXD8 RAPH1 TP53INP1 PLCB1 BCL9L NELFB DDX1 PALM3 IL12RB1 TFEB ABCC1 COL4A1 CD58 ARG1 CIMIP6 SLC35D1 SLC7A9 A4GALT TBC1D8 EVC NF1 GNAS NOG RAMP3 PPP1R3A NDUFS4 RAD17 CRCP LARP4B MEGF10 LAMC1 INHBC TXNL4A SDCCAG8 PDE7B TSPAN9 POR CSRNP1 SPATA7 SWAP70 ZHX3 AK1 WDR1 MAFF OVOL1 SLC47A1 KBTBD2 KRT18 DGKD DCDC2 SLC1A7 ALDH1L1 AKT2 ETS1 SMLR1 ETV5 IRF5 SLC35E4 WNT9B RP9 BCL2L14 DAPK3 HMGA1 CAND1 GGT7 HEG1 RHOA TFDP2 PRKAG2 TAF4 HNF4G CYP26A1 NPHS1 MAP3K19 CPLANE2 ARID1A SORBS1 CELSR2 RRAGD PSMD2 BEGAIN ATP5MC2 KCNQ1 FBXL20 UNCX MITF OGDHL LMAN2 FERRY3 PTPN14 NAV3 AOC1 SLC14A2 JADE1 MYO19 PRLHR ALMS1 SLC60A1 HNF1B DNAJC13 ETNPPL IGF1R KNG1 SHROOM3 WBP1L SENP2 TGFBR2 ELL NACA PHLDA1 RAI1 CUX1 CGNL1 HOXD11 SSNA1 MICA TBX2 UMOD WDR73 ZFHX3 PHLPP2 MYEOV APOE SHH BCL11B L3MBTL3 AFG2B TRAP1 NFATC1 INSIG2 MMP24 KLF12 SYPL2 DMGDH DNM3 FARSA AMPD1 KIAA1614 SORL1 INS-IGF2 SVIL TTN ARHGEF26 SPRYD4 PRXL2A CLDN14 BDKRB2 PSD4 ANKRD11 SLC6A13 AHR HES1 ARID5B MEIS1 LACTB DLG1 NT5C1B-RDH14 WWP1 SMARCB1 MECOM CALCRL HDGFL2 ITPK1 ARL15 WASF2 LASP1 PIGH MBD5 SLC25A45 RARB SERBP1 E2F3 TRH THADA IGF2R STIMATE-MUSTN1 HLA-B NUDT19 MN1 SLC8A1 CWH43 ZFP36L2 CDC14A MAP2K4 SND1 ANO1 NCOA7 UBE2D3 NRIP1 SBF2 LDLRAD4 LRP2 MSL2 CEMIP CAPN12 TNK2 CYP24A1 DEPTOR MED4 GRB10 RGMB SLC15A2 PPM1J CBARP WDR41 FBXO22 GATM NEU1 MED1 LPA NUMB TUFM ABCD3 ACVRL1 DACH1 AKR1A1 SEPTIN3 AK5 SLC29A1 SMG6 ADAMTS7 PCK1 NEB MRPL14 MRPS30 RFT1 SH3YL1 SLC9A3 HEATR5A RNLS OR4C46 DGKH TEF PIK3R1 PKHD1 GPRIN3 CLDN10 UBE2R2 ASTN2 TNS3 U2SURP OR52H1 PDE7A SMAD3 SLC45A4 CCAR2 NRG1
Column: 42003_2022_3448_MOESM6_ESM.xlsx-SD3_610_variants-Unnamed_3
Caption: In the discovery search (stage 1, nDM = 109,99**3**)  Supplementary Data 3

Genes (10): MED1 SLC22A2 CSRNP1 PDILT NRIP1 NEUROD2 TPPP PDE9A UMOD DCDC1
Column: 42003_2022_3448_MOESM5_ESM.xlsx-SD2_Difference-Unnamed_5
Caption: loci with significant DM/noDM-difference (Supplementary Fig. 1): (i) two by the difference test approach (rs779**2**)  Supplementary Data 2

Paper: PMC9192715
